Source: Rummagene, which extracts columns of genes from supplementary tables. Genes are given as human symbols even where the study used another organism, and not in the table's order.

Genes (73): IL6, FGF19, IL13, NRTN, GDNF, TNFSF14, ADA, MMP10, CXCL1, CXCL5, CCL11, LTA, BDNF, CXCL6, NGF, TNFRSF11B, NTF3, SLAMF1, CD274, CD5, IL2RB, CCL2, IL10RA, HGF, TNFSF11, CSF1, KITLG, CD40, TNFSF12, IL17C, CCL20, TNFRSF9, CXCL11, LIFR, CCL19, IL10RB, TSLP, IL4, TGFA, OSM, S100A12, IL12B, ARTN, IL17A, CD6, CCL7, IFNG, IL10, CCL23, IL18, CXCL10, CX3CL1, TNF, CD244, DNER, CCL25, CCL4, IL20RA, IL2, SIRT2, CXCL9, CCL8, IL7, CCL13, IL5, CDCP1, SULT1A1, CST5, AXIN1, CCL28, LIF, TNFSF10, CCL3
Column: 12967_2017_1371_MOESM1_ESM.docx-0-Abbreviation

Genes (21): FGF5, IL12B, TNFSF12, CXCL5, IL10RB, CD5, CX3CL1, CCL11, SULT1A1, CDCP1, CASP8, CSF1, CCL2, IL10, CCL23, CD244, VEGFA, IL6, TNFRSF11B, TNFSF14, CCL4
Column: 12967_2017_Article_1371.nxml--Protiens_that_are_positively_associated_with_the_risk_of_being_a_CFS_ME_patient
Caption: Of the 9**2**  LASSO regression analysis: factors associated with the risk of being a CFS/ME patient versus healthy controlsProteinBetaNGFLIFRHGFCXCL64EBP1SCFMMP1ADACXCL10IL18R1CXCL9CCL28CCL25OSMCCL20CCL19TRANCENT3MCP4TRAILENRAGECD6TNFBMMP10FGF23

Genes (21): ADA, LTA, TNFSF10, KITLG, CCL20, HGF, CD6, CXCL6, IL18R1, CCL25, FGF23, MMP10, OSM, S100A12, CXCL9, CCL19, MMP1, CXCL10, CCL28, LIFR, TNFSF11
Column: 12967_2017_Article_1371.nxml--Unnamed_2

Paper: PMC5747240
